Gene lists read by software from the paper's tables and supplementary files (Rummagene). Names were converted to human gene symbols, whatever the organism studied; row order is not kept.

Genes (11): CCL2 IL9 IL7 IL5 IL17A VEGFA IL4 CXCL10 IL6 IL2 IL3
Column: jir-14-1689.nxml--Variable
Caption: proportion of lymphocytes and the description of cytokines are summarized in Tables 1 and **2**  The Characteristics of Cytokines in PatientsIL17AIL1RAIL-1αIL-9IL-1bIL-2IL-3IL-4IL-5IL-6IL-7IL-8IP-10MCP-1MIP-1αMIP-1βTNF-αTNF-βVEGF

Paper: PMC8091593
